Paper: PMC7581977
Source: Rummagene, which extracts columns of genes from supplementary tables. Genes are given as human symbols even where the study used another organism, and not in the table's order.

Column: mmc1.docx-4-CPA6
Genes (24): RHOBTB1, GALNT7, GHR, HOPX, PNMA1, ELL2, ALG14, B4GALT5, ARAP2, FKBP4, STON2, PNPT1, RTN4, TMEM164, PLXNA2, MAP3K6, MCFD2, CDH7, DLX5, TUBD1, SDHAF3, NHERF1, KIF1B, LMNB1

Column: mmc1.docx-4-KLC2
Genes (23): POM121, PDHA1, FKBP5, UCHL5, LRIG2, PAM, PEX10, P2RY1, RBM15, ATL2, TMEM201, QSOX1, EPAS1, AAK1, HACD2, DOCK5, GLI3, EDARADD, CDC7, RER1, LIMD1, TGFBR3, RAD18

Column: mmc1.docx-4-RGMA
Genes (23): NIBAN1, ADRB2, FLVCR2, JADE2, NUP210, ZNF516, OVGP1, MTMR12, UGT8, HES1, NR3C1, PHF19, GPC6, IQGAP2, LAMC1, SLC25A33, RNF145, TRAF5, PLOD2, TRPV6, GNAI1, BMP7, RND3
